Paper: PMC7744012 (part 5 of 5)
Gene lists read by software from the paper's tables and supplementary files (Rummagene). Names were converted to human gene symbols, whatever the organism studied; row order is not kept.

Column: mmc3.xlsx-Table_2_4_DEG_in_erythrocytes-Table_2_4_Differentially_expressed_genes_in_erythrocytes
Genes (1419): CNOT2, SEC22B, MRPS5, DENND2D, SAFB2, ESF1, MAML2, TAPBP, IRAK4, TNKS2, ERGIC2, CAMLG, NUDT4, HNRNPL, ARF1, NDUFAF8, COPE, SSU72, IER2, FHDC1, BDP1, DDX24, FXR1, CNOT1, CZIB, SCAND1, ATP5F1C, RPAP2, NMT1, SNX17, CYCS, CIRBP, EIF4H, UBE2O, ETNK1, ZRANB2, POLR2E, IK, SNRK, CDK5RAP2, CYP20A1, NDUFA11, ARG1, DDT, MRPL1, REST, GYPA, TUT4, PDAP1, RAP1GAP, ETF1, KAT6A, SF3B1, OSTC, CHORDC1, SIRT7, NCBP2AS2, OFD1, ARHGAP9, ATP5PO, EHMT1, TRAK2, RUNDC3A, CSKMT, PPP6R2, ATP6V0E1, PNN, USF2, LRRFIP1, THOC2, TASOR, MLLT6, SNRPC, RBCK1, NOP56, DNAJC4, CHST2, VDAC2, SLTM, CDC25B, CYTIP, ZNF644, GRIPAP1, PPP2R5A, TMED10, RSL24D1, ARF5, PSMA1, CARD8, MED10, GPBP1, CYTH1, STK26, TCF25, SKIC3, TEX264, ADSS2, ANP32E, CCDC69, METTL23, PSMG2, CYFIP2, ZFX, XRCC5, WSB1, ACTR6, TMED5, RTF1, PRPF38B, CHD4, VPS35, CORO1A, HNRNPAB, NOP10, TIPRL, COX20, RAB8A, MDH1, SNU13, CSNK2B, ARID1A, MALT1, HNRNPA0, DNAJC21, WASHC3, PSMD12, RTRAF, FAM162A, RNMT, METTL5, CTCF, BLOC1S4, NEMF, PSMF1, EIF3M, ATM, PSMB1, C1QBP, OTULIN, UBE2N, U2AF2, COX17, UBXN4, PPP2R2D, ANP32A, DARS1, SMARCC1, PTPN2, MARK3, MRPL57, RWDD1, COX19, ARHGAP5, MDH2, MTRFR, VPS4A, DMTN, SHPRH, UFM1, PGGT1B, PSMA2, RBM26, CDC37, HEBP2, MINPP1, ZC3H7A, HMGN2, DDX5, HDGF, RBM33, TNRC6B, KLF9, DPP7, BCAS2, ACTR3, CDC40, ATF6B, SHKBP1, SSR1, DYRK3, ZMYM4, RHEB, HNRNPH1, DNAJC3, ASXL1, DYNLRB1, SSH2, HIGD2A, ATP5IF1, POP5, SMARCC2, CTSL, DOCK2, SYAP1, NDUFA6, BCAM, GYPB, ATG14, NKAP, PUF60, AFF4, PACS1, RELCH, PRMT1, EIF5A, KAT6B, GATA1, TUBB, RBPJ, COX6A1, UBXN1, BNIP2, LAMTOR4, NAE1, CD47, LONP2, XRN2, UBE2D2, STK4, ATP5F1A, FAXDC2, DDX17, YPEL3, TRAF3IP3, ANKRD9, DAZAP1, RPL17, WTAP, PRRC2C, VAPA, CALM2, HCLS1, AKT3, RALA, KDELR1, NSF, RPS27L, MICAL2, PRRC2B, R3HDM4, SEL1L, DUS1L, ARRDC2, BAZ1A, RPL35, ABCC4, MCPH1, IL27RA, SF3B6, PPP6R3, N4BP2L2, AMD1, NFE2, CCDC82, TTC14, CD164, KHDRBS1, NDUFA5, CDC34, ANKRD12, SMS, UBE2S, MRPS30, THAP12, EIF3G, TSPYL2, CCNG1, ARLN, SEC31A, NAA10, WAC, MESD, ANKRD36, SMARCE1, CTBP1, CAPN7, CYBC1, IRF9, GRK6, PUM3, PUM1, PHIP, PARP9, SLC3A2, DNM1L, CIB1, FAM50A, RBM5, MSL3, PJA2, LMAN1, ANXA11, COPS6, APBB1IP, MIA3, TARS3, GAPVD1, GADD45B, TMPO, MBD2, EIF2A, AIMP1, ENSA, CFDP1, NIN, PNRC2, U2SURP, ANKRD36B, RSRC2, CEP95, MAD1L1, PET100, TMEM160, RANBP10, COX4I1, EIF3A, SRSF2, H1-0, DDX42, PNISR, ARB2A, GTF2F1, PPP1R10, RALGAPA1, ATXN2L, FLCN, UCHL5, ATP6V1F, SETD5, TTC17, CA2, PPP1CC, ZFAND1, VDAC1, WBP11, LSM12, MRPL43, EIF4A1, TINF2, NDUFA13, TWF2, BRMS1, TMEM86B, SNCA, SPTBN1, CHD1, ATP5F1D, SUMO1, WDR33, IFIT1B, RFESD, CCNK, GABARAPL2, NOP14, NRDC, NDUFB8, MRPL20, MRPL33, RPS6KA3, EPS15, ELOC, USP8, MIER1, TRAM1, SRPRA, CNOT8, SNRPA1, ODF2L, POLR2C, GIGYF1, RPAP3, PDZK1IP1, NDUFB7, ATP5MC1, SPEN, ZFC3H1, CWF19L2, TAGAP, PLEKHA1, TMC8, RHOG, SEC63, PPFIA1, F8A1, SNRPF, HNRNPD, AKIRIN1, ATP11B, MAP1LC3B, BLTP1, LBR, AKAP9, ILF3, RBM8A, LYPLA1, SYNCRIP, NSD1, ANK1, HBQ1, METAP2, NCEH1, SRSF9, TENT5C, BCL7B, YY1, TULP4, PIM3, TENT2, SETD2, SNF8, SPG7, TSPYL1, NUFIP2, RABGAP1L, ETFB, SERPINB9, TAF10, CELF2, SRSF1, ADNP, MTCH1, HNRNPA2B1, LARS1, PHYKPL, STRADB, CTDSPL2, ARCN1, UBAC1, PHB2, LSM14A, SH3KBP1, TMUB1, ATP5ME, LARP7, HMBS, RNH1, LYRM2, SLC38A2, NUCKS1, POLK, CSNK1A1, CLPTM1L, MICOS13, TRAPPC10, NASP, TLE4, SMAP1, DAZAP2, YTHDC1, FGFR1OP2, ZFR, DNAJC19, UBE2D3, SNRPE, CCT3, MAPK1IP1L, KLF1, ACADM, PHF10, SSB, SLC2A1, SLC25A5, TMEM179B, CNN2, BCLAF1, FDPS, BRIX1, HNRNPU, HMGN3, TMCO1, CANX, BRWD1, RNPEPL1, RALY, RSAD2, VPS29, ICE1, FIS1, FCHO2, SUPT5H, CCNL2, GOLGA8B, DNAJC8, SLC39A10, RBM22, KTN1, CAPRIN1, RNPS1, SH3GLB1, GLG1, TM9SF2, PPP4C, ENY2, FYRD1, DNTTIP2, NSMCE3, THUMPD1, SLC25A36, TRIR, R3HDM2, SLC4A1, FUBP1, BRD10, SPTAN1, SRSF7, TPR, PIBF1, NLRP1, DDX18, HSP90B1, RAD23A, SF3B2, TES, RPL27, TAP1, DEF6, INTS6, KDM5A, FNBP4, MAP4, CEP350, UBA6, EAPP, SNRPB2, AURKAIP1, SLC44A2, FKBP2, THYN1, RBBP7, H1-2, UBN1, FBXW7, MYL4, SLFN14, ACAP2, EPB42, PPP1R11, C11orf58, RBX1, FBXL5, ARHGAP30, CALCOCO1, LUC7L, EPRS1, TSPAN5, HSP90AA1, VPS4B, PIN1, UBE2L6, CD46, ADAR, APH1A, CASP8, DYNC1H1, CNOT4, SIVA1, RHAG, TBCEL, ANXA2R, CAPZA1, TBC1D10C, UBAC2, XPO7, RAB4A, GLTP, PDCD6IP, C12orf57, CCDC25, MACO1, ITPR2, DNAJB4, PTEN, CMTM6, STUB1, YWHAE, SHISA5, COX5B, CAND1, HAPSTR1, LMAN2, ATP5PB, LSM8, ATG12, UGP2, RGS19, LSM3, ELMO1, SRRM2, SYTL1, NCOR1, PSMA3, UXT, USP47, NFKB1, MAN1A2, LUC7L3, RAB21, USP3, PBRM1, NPEPPS, DBF4, LRPAP1, CCDC88C, ERBIN, AKAP17A, RHCE, ARL2BP, BIN1, ECH1, CCT2, HTATSF1, RAB1B, MAPRE1, ADH5, SERP1, MAP3K2, DNAJC2, SLAIN2, CUL5, G2E3, CDK5RAP3, DNAJC15, RSF1, SENP7, SEC11A, TNS1, TPP2, SCAF11, GGNBP2, ARL6IP4, PYURF, SERBP1, DDX21, PPIA, NIPBL, ERAP2, OGFR, ARGLU1, RNF7, EIF1AX, RAPGEF2, EPC1, RPA2, ITGA4, MITD1, G3BP1, HAUS3, CCDC59, SUPT20H, SSNA1, PPM1G, LAPTM4A, XPA, OGA, SHFL, SPPL2A, PPIL4, KIAA0232, ZNF428, SDAD1, IRF2, RBM17, SRSF11, TRMT112, SRRD, DDX50, ANKLE2, HNRNPK, ZNF22, EIF2AK2, CCT8, SREK1, ICAM3, PRPF6, ASH1L, TNFRSF14, TIAL1, KRT10, ABHD14B, DDX39B, PRKDC, CLIP1, PBX1, MLLT10, SZRD1, VTI1A, SRRT, IDS, ATP5MC2, ISCA1, DLG1, PCIF1, POLR2F, NOP53, NDUFC1, HNRNPH3, PHF20, PREX1, KLF13, WDR26, KAT7, MFNG, OLA1, SLC25A3, HECA, KMT2C, SOX6, TMOD1, EMC3, SMNDC1, ANKRD44, PDCD4, SETD3, C19orf25, TERF2IP, TAF9, SMC5, ZNF292, SELENBP1, CASP4, WHAMM, M6PR, ZMYM2, PDCD5, CLNS1A, TRPM7, CCT4, ARHGEF12, BCL2L1, PABPC4, SMCHD1, CBX6, SACM1L, NEDD8, SMIM26, PRPF40A, PPWD1, CNBP, UQCRH, UBE2V2, SCAMP2, RIPOR2, SMC3, TFRC, HAX1, SDHD, SELENOF, KATNBL1, JOSD1, SRSF4, TMED4, WAPL, MOSPD1, HNRNPDL, NOL7, BRD9, AEBP2, SRSF3, GON4L, SMOX, EPSTI1, XRN1, FUS, CR1L, LETMD1, MTIF3, YOD1, PPIH, VPS13A, POLR2A, ARHGEF1, KMT2A, ERICH1, CDC42SE1, CBX3, ZNF655, HDAC1, KRAS, PAN3, FNBP1, ZBTB35, MX2, HP1BP3, DNAJA1, PPP1R15B, PRPF8, YPEL4, NUMA1, PGLS, FBXO9, DTX3L, MRPL23, FNDC3A, SQSTM1, CGGBP1, CNPY2, FBXO30, SERTAD1, TMEM248, ITCH, RPS9, TAF15, NME3, ZNF148, TSLIG1, RRP15, USP25, MRPL34, CTNNAL1, IMP3, ARRDC1, ZRSR2, PNP, GNB1, USP34, CHMP4A, HNRNPR, CAB39, RSBN1L, BRD2, SLC20A1, NDUFB11, RNF13, PDCD2, TRIM73, BUB3, CNIH1, ARF6, RPN2, RHOT2, RNF145, PPHLN1, SMAD2, SYF2, GPS2, MECP2, N4BP1, BIRC6, CCT6A, PPP4R3A, TGOLN2, UQCRFS1, CNOT6L, KIN, SRP9, CMAS, CA5B, SPCS2, NECAP2, YTHDC2, RPL23, USP16, ZNF638, CTDNEP1, ASCC3, DNAJC7, ARHGAP25, ME2, CEBPZ, GTF3A, CWC15, TRIM58, CSNK1G2, RAB8B, SEC11C, SDE2, CDV3, ATXN7L3B, TNFSF12, LAMP1, KRR1, PHOSPHO1, HPS1, FGD3, RBMX, ANKRD36C, CHD8, ATP9B, ANP32B, ZFAND2B, PFDN5, DOCK8, SON, ROCK1, RO60, RAB2A, TCERG1, ADIPOR1, OCIAD1, ARID5A, SMARCA2, HEXA, CRCP, WAS, PPP1R12A, HAGH, WDR43, ELF1, UHRF2, EID1, SNW1, SSR3, INTS10, GOLGA8A, MRPS31, FBXW5, HSPE1, LPP, SPCS3, MTDH, NLRC5, KPNB1, SLC2A4, BRAF, KDM2A, CPOX, DIAPH2, METTL26, RGPD5, EIF4G2, CCM2, SMARCA5, CNST, LMO4, NONO, DDX46, MBTPS1, UTP23, WDR1, BMS1, FDX1, TMX4, PAFAH1B1, NUB1, FECH, LLPH, ADRM1, DDX3Y, SMG6, KLC3, UBE2I, ORAI1, EIF3F, NKTR, CEMIP2, CTDSP1, ATOSB, HBM, DYNLT3, SURF1, EXOC4, DDX39A, EEA1, AHSP, TECR, MORF4L1, PRKAG2, ARFGEF1, RASSF3, SENP5, ATRX, PHF3, MIMS2, PLEKHJ1, PSMC5, IRF7, DCXR, SUMF2, ELF2, SLC1A5, REXO4, TOMM5, RNF114, ARHGAP4, GOLGB1, CLDND1, CPNE1, UROD, SIAH2, COX7A2L, TMCC2, RNF216, RPS19BP1, ARHGEF6, HK1, ZNF207, MX1, ZBTB25, GLOD4, BRD7, FIP1L1, ACAP1, DOCK11, PAXBP1, KDM7A, PPIG, ARID4B, ZC3H15, LSM5, STK11, PHF1, COPB1, DENR, CSNK1D, RASSF5, SPIDR, EIF4B, SLC6A8, GCLC, SLC7A5, CRBN, NAA38, TMF1, PSMA5, TACC1, TGFBR2, MRPS35, PSMC1, CLCN3, UBA2, ARIH2, UBE2B, TNRC6A, USP48, PHC3, SLC25A24, AIP, TMC6, SMIM7, TRAPPC1, PPME1, SRRM1, GATAD2A, EXOSC8, EWSR1, DGUOK, YME1L1, CCDC12, ITSN1, CIAO2B, TUBA1B, IGF2BP2, MAN1A1, ANKRD11, MIA2, MRPS34, ALYREF, PHF14, PDS5A, PHF20L1, ATRAID, TTC19, TOMM22, ORMDL1, TBCA, TUBGCP2, TPM1, MAGOH, RBBP4, STAM, CDK11B, PRKAR1A, BUD23, TSPO2, JTB, SRSF5, OSBPL8, ELAVL1, TMOD3, MKRN1, DCUN1D1, HNRNPUL1, HDDC2, HNRNPA3, PNKD, TNIP2, CDC73, PSMD8, SAP30BP, BRD1, IAH1, RNPC3, EIF5B, URI1, LCOR, C1orf56, GADD45A, SMIM10L1, PCM1, ATG5, PPP2CA, EIF4A2, RER1, ERC1, DHX36, NCOA7, EML4, FKBP1A, CBX5, WIPF1, SYNRG, MRPL9, YTHDF2, PHF11, GTF2E2, PPM1A, PITHD1, VCF1, TXNL4A, EEF2, PDCD6, PFDN2, EXOSC6, SAT2, NFIX, SSBP1, PPCS, MOB1B, KRT1, GOSR1, ALAS2, ARID2, CHMP2B, ARPP19, CCT7, HNRNPC, RAB22A, CDK2AP2, RNF113A, PFDN1, SNRPG, PRP4K, SUGP2, TRIM22, IFI44L, PRKX, ERLEC1, CHMP4B, SUPT16H, ERH, RPIA, MRPS26, COMMD2, PTPN11, SNRPA, SMIM1, RHD, TAL1, TMED9, DEGS1, ADAM10, CTNNB1, REEP5, ANAPC5, GRK2, RASA2, SNX6, DERL2, CCNH, XAF1, NATD1, EMD, TUBB2A, C15orf40, PDS5B, SNRPD1, SRPK2, STAT5B, KRTCAP2, COX14, PDIA6, CNOT9, ARHGAP45, TMEM170A, NIPSNAP2, DDX3X, OGT, ELK3, MAX, SRP19, CCS, ST6GALNAC4, ACBD6, BANF1, HDIP1, UPF3A, TLCD4, NOP58, HSD17B11, DNAJB14, ZDHHC20, THRAP3, ACIN1, RPS17, ERMAP, INO80D, SPTA1, HSPA9, PPP3CC, SLC4A7, FOXN3, ZNF706, MICOS10, PRKACB, TMEM120B, FBXO21, CLINT1, DDRGK1, XPO1, SMU1, DCAF12, CHRAC1, VPS36, RNF10, TAB3, ARL8A, CMPK1, EIF3L, UBXN6, G3BP2, TMEM259, POLE3, EFCAB14, RECQL, MPHOSPH8, DBNL, RANBP2, RBM39, SET, SENP6, PGK1, PPP1R14B, TMEM219, NCBP3, RAP1GDS1, RFC1, TPM4, RPS24, NDUFB9, CLK1, POLR2K, NARF, ELK4, TSR2, HM13, SDF4, UFD1, COMMD7, CPSF6, HEMGN, HUS1, BAG1, GSK3B, PKN1, CFAP97, DDX6, SELENOT, YJU2B, CCDC85B, UFC1, TMEM230, TOX4, MPRIP, MTERF4, ABCF1, LAP3, ZNF106, OSBP2, HMGB1, NPL, FRG1, EIF2S2, RNF126, PKN2, PTAR1, ICAM2, LNPEP, CCDC66, CNOT7, SNRNP200, NDUFB4, RIPOR3, RPL27A, PCBP1, DDX60L, TMEM256, STRAP, HNRNPF, C22orf39, IDI1, BBX, HOOK3, EDF1, CENPC, FAM111A, SPTB, ANKRD49, SNRPD3, DHX9, TMEM50B, FOXO1, KIF5B, SECISBP2, PCSK7, FAM177A1, LFNG, IKZF1, COX5A, PINK1, CUL2, PPP4R3B, KDM4C, SPAG9, XRCC6, FAM133B, PURA, PRXL2C, UBE2G2, MRPS21, PTBP1, ILF2, NCBP2, TMED2, CNTRL, USP10, NDUFB1, KANSL1, STK24, USP24, GPATCH8, NDUFAB1, RAB7A, HNRNPM, SAR1A, RBM3, NIFK, NUDC, BPTF, SMIM5, TTC3, LRBA, RAB5C, C8orf33, STAT2, PITPNB, MAP3K4, MAPKAP1, TMBIM4, SREK1IP1, SUZ12, ABI1, ABCB10, JAK1, CCDC174, ZBTB20, SNRPB, SLC38A1, DEK, TUFM, OSTF1, PGP, DPM2, RESF1, ATXN10, RANBP1, RTN4, PCNP, FOXO3, ARHGDIA, GNA13, MYSM1, NDUFA10, FOXJ3, MAZ, SNRNP70, PCBP2, ATP5PF, MBOAT2, PPIE, CISD2, PAK2, GLS, RBIS, CREG1, RBBP6, CRTC3, TRIM10, NXT1, SAFB, BBOF1, FYTTD1, SPSB3, KMT2E, DYNC1I2, DYNC1LI1, BCAP31, IST1, HERC4, GMPR, CLIC2, PABPN1, MBNL1, PTBP3, CACYBP, SRP72, GCNT2, DNM2, XK, SP3, SLF2, NSRP1, RB1CC1, ZCRB1, LENG8, RAB14, RBM25, NHP2, DDHD1, SMG1

Column: mmc8.xlsx-Table_7_1_Total_B_cells_DEG-Table_7_1_Differentially_expressed_genes_in_total_B_cells_between_patient_groups
Caption: the differentially expressed genes between patient groups (Figure 5 ; Figures S4A and S4B; **Table S7**)  Table S7. Differential Expression Gene List and Gene Ontology List Comparing Severe and Moderate and Severe and Recovering for B Cells, Related to Figure 5
Genes (664): RPL35A, ISG20, FOXP1, GUK1, CTSS, RAP1GDS1, GTF3A, RPS25, ATP5F1E, DNAJB1, EEF1B2, HLA-C, YWHAZ, CCT6A, S100A10, S100A4, TNFRSF13C, ADD1, SAP18, PLSCR1, RANBP2, DNAJA1, BCL7A, BIRC3, RBCK1, PCGF5, NPC2, VAMP8, GNB5, DYNLRB1, NUFIP2, MAP4, RPS3, COX8A, BCAS2, SLC25A5, RPS21, PSMA5, SNRPD2, ATP5F1D, JUND, RPL36AL, PIK3AP1, SEM1, ITM2B, RESF1, LTA4H, RPS20, RPS16, PTPN6, PTGES3, SKP1, VPS13C, RIPOR2, ITGB2, RPL13, FCHSD2, SOCS1, UCP2, ADAM28, POLE4, H1-4, SELL, CALCOCO2, SULF2, SERF2, YBX3, MAP1LC3B, TALDO1, MRPL52, MCUB, PSMB10, DGKA, MRPL23, MEA1, STK24, TMPO, USP6NL, HLA-DQA1, PLCL2, DDX60L, SNX9, SNRPC, THRAP3, IL4R, LCP1, RBL2, RPL9, NSF, RPS2, CCNL1, MGST3, POLR2F, TMSB10, GMFG, TMSB4X, PTBP3, PTPN11, EEF1D, PIM3, NCF1, UQCR10, CD180, GLRX, CD40, FCER2, LAPTM5, CCR7, NUB1, STAT1, FAM133B, EIF4G2, FLNA, DUSP1, ETS1, ENO1, NDUFB1, COX14, UQCR11, SYPL1, BTG1, RPL27, SH3GLB1, CIRBP, NDUFB11, TBC1D9, LRRC75A, NME3, METTL26, RPS27, PPP2R5C, JPT1, PAXX, USP15, LYL1, ARPC5, RPL37, SLC25A37, VPREB3, PLCG2, EEF1A1, ARL6IP5, PTPRC, RPL29, EIF2AK2, SLC3A2, ELOB, RPL41, LAP3, TM9SF2, TPM4, EPS15, EIF3F, ATP5ME, VPS28, PPP1CA, LDHA, RPL36A, RPLP1, NPM1, H3-3B, HIF1A, WDR83OS, TPI1, MTPN, SRSF3, ATP5MK, MPC2, NDUFA12, PELI1, TUT7, DEGS1, PRKACB, PSME1, NUCKS1, EZR, ISG15, TYMP, FDFT1, NDUFB2, CASP1, SYF2, ZNHIT1, PEBP1, CRIP1, ACADVL, FOS, NDUFA13, TUBB4B, MICOS13, ATP5PF, ARHGAP5, FCRL1, ATF7IP, COXFA4, MYADM, DTX3L, ETFA, HSPB1, RPL19, AIM2, PRP4K, RPL3, TMEM165, PSME2, NDUFA1, ABCF1, PSMD8, PRELID1, NDUFC2, RPS9, ARPC1B, COX6C, RPL31, ATP5MF, PGLS, SPTAN1, DNTTIP2, H1-10, COX5B, IFIT1, PDCD10, FTH1, ANXA5, PLPP5, ATP5PD, IFITM1, HLA-DPA1, ITGB1, CIAO2B, NFKBIZ, CHORDC1, RPL30, EIF5A, FAM107B, CYRIA, LARS1, CYBB, FBXW7, MRPL41, HSP90AB1, CLIC1, VIM, STRBP, LSP1, DCXR, DNAJC10, LRRFIP1, HNRNPAB, UPF2, TXNIP, CD74, ANP32E, ATP5IF1, USP25, DAZAP2, EIF5B, RPS19, SSR2, CAPN2, EIF2S3, COPS9, BLTP1, SRA1, HLA-DQB1, VRK2, RPS23, JCHAIN, ACTB, NIBAN3, REX1BD, IFI35, AP2S1, CDKN2D, RPS29, TSC22D3, ATOX1, PSMB9, RPS4Y1, CD81, CCSER2, TMEM167A, SERTAD1, GSTO1, CIRSR, ROMO1, TAMALIN, PCMT1, RPS27A, ARF1, SSR4, STAT2, NOP58, GNAS, PPP1R15A, REEP5, PRR13, USP16, NOP53, FBXL5, CYTH1, ATM, SLC25A45, CCNI, CACYBP, CLEC2B, EPSTI1, RPS26, CALM1, PLAC8, KLF6, PPP1R15B, RPL21, NRDC, USP3, HSH2D, ADI1, PPP1R10, PDE4B, RHOB, ATP6V0B, SMAP2, LIMD2, ATP5MC2, SMDT1, ITGB1BP1, ATG3, HMGB2, UBE2L6, GSTP1, CSTB, PSMB1, WHAMM, PARP9, CD37, KIF2A, TLE5, POLR2L, COX5A, PHF3, PSMB8, PARP1, TBCA, BST2, ARL4A, RPL26, PSMA7, SEC61G, IFI6, BASP1, RPL18A, SIAH2, TAGAP, RNF181, H2AZ1, MEF2C, CD55, LUC7L3, GABARAPL2, POMP, CTSZ, ADAR, PFN1, COBLL1, VPS4A, RBM8A, EFHD2, CDC42SE1, LBH, KIF5B, CEBPB, SETD2, HSPA5, ST13, KLF2, LBR, CSK, CD83, RPS5, ARGLU1, IFRD1, RPS28, BCL2, POLR2A, ERO1B, IFITM2, BLOC1S1, PSMB6, B2M, DMXL1, PSMB3, SMG1, CYLD, TTC39C, IQGAP1, METTL5, SYNE2, H1-2, RPL7, CYB561A3, UTY, PARP8, TUBA1B, ITM2C, EIF1B, RBM38, MGAT5, KLF10, SEC62, DDX24, KRTCAP2, RPL5, NDUFA6, NDUFA11, CALM2, RPS15A, PHF11, NDUFB9, EMB, IRF7, TFAM, SH3BGRL3, AP3B1, IFIT3, SERPINB1, PLP2, RBIS, HERC5, BROX, SELENOK, THOC7, SPIDR, NDUFB7, LNPEP, RPL37A, HNRNPDL, HLA-DRB5, ZEB2, TSPO, NDUFA2, LYST, RPL23A, NOSIP, DDX21, SLC25A6, RASSF3, TCL1A, HP1BP3, MCL1, HLA-DRB1, CFL1, RPL7A, RPS18, SERPINB6, NDUFS8, CCND3, RPL28, LDHB, FAM111A, CDC42, LAMTOR4, CARD16, RPL10, RPL10A, COTL1, ARAP2, SSR3, DYNLL1, PKM, SELENOW, DDX5, HSPD1, TCF25, UTRN, CSNK2B, AHNAK, GADD45B, RPS11, TIAL1, DDX3X, PYCARD, YBX1, SLC38A1, VPS29, HSPA8, LTB, EEF2, ITGA4, UBL5, NDUFS5, PDCD5, PIP4K2A, RPL6, GAPDH, RPS12, SAMD9L, EPRS1, TMA7, GLS, RCN2, MT-ND4L, LYN, UQCRQ, RHOA, KDM4C, TNIP2, ANAPC11, TPM3, GABPB1, VDAC3, BANK1, HLA-DQA2, BIRC6, HLA-DMA, EIF1AY, AGTPBP1, NFKBIA, ATP6V0E1, DDX3Y, NICOL1, TMEM258, TMEM123, STK17B, PRDX2, ZFAND5, TMOD3, RABGAP1L, TRIM22, TSTD1, CEP350, LY6E, C6orf62, HERPUD1, MTSS1, CLK1, CD46, DUT, COX6B1, GSTK1, CEMIP2, CXXC5, RPLP2, RNMT, FKBP8, DDX6, CYP20A1, PSMD6, DDT, TCOF1, RPLP0, RPL8, RNF213, USF2, CCT3, ZC3HAV1, ELK4, HLA-DRA, SON, COX6A1, IFI27L2, NDUFA3, ERP29, RAB8B, EID1, NKTR, CYBA, EIF3L, CD79A, C12orf57, SRI, XBP1, SAMD9, GNG5, NSA2, IER5, COX7A2, REL, SUGT1, FKBP1A, PHACTR1, MRPL34, ZNF318, RPL23, FTL, MYL12A, SRBD1, SCAND1, SF3B5, NFKBID, CNOT1, CDC42SE2, HLA-DPB1, SQSTM1, MX1, EIF2A, S100A6, PPP6R3, RPL27A, TKT, PCBP1, ATP5MG, DRAP1, XAF1, FXYD5, MAP4K5, DUSP2, TMEM219, ABI1, CD164, RPL34, SNX29, MACF1, FGD2, FNBP1, TMEM131L, ORAI2, IFIH1, ARHGAP15, MT-CYB, CD79B, SPCS3, MX2, BRI3, SP100, CD99, MYL6, NCOA3, EMP3, DOCK10, RPS3A, IER2, H2AZ2, MYL12B, CMTM6, RPS27L, COX7B, TTN, HVCN1, PIBF1, SF1, OAS1, RPL38, RPSA, SAR1A, NDUFB10, NUCLEOLIN, ACIN1, TRAF5, IFI44L, MIF, CAST, CD63, NEDD8, MAPK1, BBLN, SMCHD1, RELB, POP5, IKZF3, PSAP, ARPC3, TXN, SOD1, HSPH1

Column: mmc8.xlsx-Table_7_1_Total_B_cells_DEG-Unnamed_5
Genes (1048): RASSF3, ITGA4, ANKRD11, PRDX2, SPG7, MARK3, ZBTB7A, DAD1, BCLAF1, SRRT, MYL12A, ADAM28, PSME2, KRT10, TLE5, COX8A, EP300, ATP6V0B, CHD2, TGOLN2, MARF1, LY6E, CHCHD10, SAMD9, AP2S1, EDEM1, ARID4B, FCRL3, HLA-DRB5, ATOX1, HLA-C, HNRNPD, SYNE1, HECTD1, STAT6, BACH2, ATM, GOLGA3, DDX3Y, COX5B, SAT1, TNRC6B, CHD4, CSNK2B, KMT2E, PRKDC, PABPC4, CHD1, CLIC1, BANF1, SLC2A3, LYSMD2, PPDPF, ZEB2, FBXO9, SHISA5, RAB30, LDHB, LSP1, ARPC3, RAC2, ADPGK, MGAT5, ZNG1E, GTF2I, MTSS1, APLP2, PAFAH1B1, IQCN, SYK, KDM4C, GUCD1, LBH, SNX2, TMA7, ARHGAP45, TNFAIP8, VPREB3, TNRC6A, ATP5PF, GADD45B, TARS3, ASH1L, ATXN2, YTHDC1, LPP, NDUFA12, NDUFB10, HIPK3, POLE4, UBE2L6, RAB11FIP1, ARGLU1, ADARB1, ARHGEF1, RERE, PDCD6IP, ATP2A3, HLA-DPB1, DOCK11, AHNAK, MAPKAP1, SHOC2, MYCBP2, RCAN3, SMCHD1, EIF2AK2, XRN1, SP140L, HLA-B, EIF5, BPTF, ISG20, SCAF11, TRAPPC1, RWDD1, TUT4, IRF9, SRSF11, FAM117B, STAT1, LRRC75A, SPTBN1, RBL2, ATP5PD, SETDB2, EIF3K, SNRNP70, HSP90B1, TCF7, CHMP5, DCP2, MDH1, DICER1, RB1, VPS29, PAXBP1, PYURF, LAPTM5, SETBP1, HSPB1, C1orf162, TRIM22, TCF25, AUTS2, SENP6, ILF3, CYFIP2, DOP1B, TRIP11, MXI1, ATP5MC2, SPPL2B, UVRAG, MRPS6, HEATR5B, FTL, TRIM44, DGKD, MRPL33, CUL3, RPS27L, SKAP1, XPO1, PCM1, BTK, GOLGA8B, REV3L, SUN2, USP8, NOP53, ATP5F1D, NFATC3, UPF2, CYBA, ITPR1, COX4I1, NDUFB2, SOD1, RPRD2, FUNDC2, ATAD2B, EPSTI1, PSMA7, AKAP13, SLC25A37, RBM25, CRYBG1, EML4, CLEC2B, MALT1, U2AF2, ATP5ME, HNRNPA0, NDUFA1, PRDM2, TTC14, MAN2A1, EIF4B, ATP6V1G1, SNX22, FCHSD2, BCAP31, ATP10D, ATP5PO, PNPLA8, RBM5, PIK3C2A, MRPL57, PSMB9, STK38, MED13L, TCOF1, PHF20L1, HSPD1, SNRPC, UQCR10, PARG, FCMR, ATP9B, GTF3C6, JPT1, MX1, TPR, ATP6V1F, SUMO2, BRD1, CEP135, POLR2F, COX6A1, TRIP12, H1-10, PRKD3, MCTP2, SELL, FCER2, GATAD2B, SEMA4D, IFRD1, PNKD, CEBPB, SH3BP5, SCAF4, UTRN, VPS13D, FAM162A, LRBA, HAPSTR1, NR3C1, ITPR2, UBALD2, NDUFAF3, NDUFS5, SF1, ECH1, ANKRD36B, ARHGAP17, RPL23, NDUFC1, GUK1, CCNI, HERPUD1, TXNIP, POU2F2, SLC39A10, SAR1A, HERC2, HSPA8, RHBDF2, PRELID1, OGA, VPS28, R3HDM2, POP5, ARHGAP15, PAPOLA, TMEM179B, EMP3, CYBB, C1orf56, TGFBR2, SIVA1, BCL2, H2AZ2, HINT1, PBXIP1, HADHA, PCF11, ABRACL, PPP1R15A, DDX60L, PPIP5K2, COXFA4, COX17, DDIT4, BRD10, LAMTOR1, VRK2, EFCAB13, SPCS2, CDK12, RNASET2, SDHD, UBE2L3, SETD2, TRAF5, MCUB, DDX11, JAK1, KRTCAP2, RNF216, ETS1, CTSS, NOP14, COBLL1, AP3B1, MYDGF, UQCRFS1, ATP5MC1, LBR, PARK7, DUT, RPS4Y1, ERBIN, IFIT1, TAPBP, SYNRG, FNBP4, CLEC2D, ADD1, BRI3, NSD3, EIF2AK1, SETX, FNDC3A, ASXL1, EIF4G2, KDM4B, RPS26, GLRX, MT-ND2, MAP3K1, FBXO11, PDCD5, XAF1, TRAF3IP3, TXNL4A, SDF2L1, OSBPL10, ISG15, NDUFA6, DTX3L, LSM7, VAV3, CIRBP, FAM111A, KAT7, RPL17, RSL24D1, PDIA6, IFI35, RPL14, PPP4C, POLR2J, TAGAP, SAMD9L, POLR2A, CDC42, IFIT3, EXOC4, PRDX1, MRPL34, ZNF318, SELENOK, SRSF3, NKTR, REL, DMXL1, LY86, TMBIM4, TRIM73, CD63, PFDN1, CCDC141, RIPOR2, ABI1, CD99, EEF1A1, RELCH, GMFG, CCDC88C, STAG3, DNAJC7, TBC1D9, NDUFB7, SMG1, MAP4, BTF3, STK17B, PARP15, GPATCH8, TLK2, CD55, CELF2, USP48, ANXA5, ARL4A, SUGP2, CCNL1, SESN3, RNF181, RPS18, ISCU, PHPT1, PYCARD, DDT, NUFIP2, SSU72, COX6B1, ENTPD4, NDUFS8, PAN3, TMBIM6, RPL36, PTPRC, PRRC2C, LSM3, AFF3, POMP, PGGT1B, RIOK3, DCXR, DOCK8, PCDH9, BCL11A, BBLN, PLEKHJ1, SERF2, EPS15L1, MAP4K4, RPL32, RBIS, YTHDC2, TOMM5, ATP6V0A1, PHIP, CNTRL, AKNA, EEF2, NLRP1, VAMP8, CAMK1D, DYNC1H1, DIP2B, RALGPS2, WDR11, SCAND1, ARID1B, SPIDR, H1-3, DRAP1, ARID1A, IFI44L, NBDY, KMT2C, ANAPC16, THRAP3, PHACTR1, RAD21, BIRC3, OST4, MARK2, ANKRD36, SRP14, GGA2, NDUFA3, SH3BGRL3, TUT7, ATP5MK, CDK5RAP2, H1-4, SNX29, TAP1, PPFIA1, TLE4, IRF7, PSMB2, MSI2, AURKAIP1, PSMB3, TMEM258, MACF1, MT-ATP6, TTC3, TTC17, MON2, HMGN3, GSK3B, EIF6, METTL5, PRDX5, ZNRD2, FRYL, KMT2A, S100A6, FAM13B, CFL1, FTH1, SYNGR2, PCMTD2, PPP4R3A, LYST, NUCLEOLIN, MBTPS1, PSMB8, MIDEAS, FOXO1, FOSB, NOP10, C6orf62, TRIM33, CNST, WDR83OS, SRP9, ZMYM4, WAPL, RPS6KA3, EXOC1, FOXP1, NASP, PACS1, H2AZ1, OTUD1, RPL37, CDC42SE2, TSPYL2, MIF, PFN1, MEF2C, USF2, CDCA7L, MAML2, IFITM2, SMARCA5, ZNF91, PDE7A, CCND3, SMIM26, GSTP1, SF3B6, TNKS, TLR10, IL4R, RAPGEF1, CD22, TSPO, NIBAN3, TBCA, TCF4, MICOS10, GTF3A, HLA-DOA, TTC7A, ZFP36L2, DYRK1A, ROCK1, LSM14A, NCOA3, LPGAT1, MSN, PGK1, HERC1, BANK1, SWAP70, DNAJC10, NMI, NEDD8, RBM33, ST6GAL1, FUT8, SUPT6H, ATP5MJ, KLHL5, ATP5MF, NDUFB9, SRSF6, SAP18, NUP107, TLN1, NUP214, MT-ND4, PKM, OGT, B2M, ARHGAP4, DYM, EFCAB14, SEL1L3, LFNG, AKAP17A, DNAJA1, SEM1, PHTF2, CBL, SNU13, SH3KBP1, BZW1, NDUFS7, TBC1D22A, ACIN1, MZB1, HSPA9, JTB, RNF7, CIITA, TULP4, AKAP9, RBM8A, USP24, STK4, PNRC1, MBP, LTA4H, RPL3, PSMA5, TMEM147, RSRP1, RICTOR, NIN, PCSK7, MGA, ROMO1, PLCL2, PSMB1, S100A10, PNISR, LTB, SNRPD2, TASOR, UBE2H, COX7B, KANSL1, RBM26, ATP5MC3, IQGAP1, OSTC, RBX1, FCRL1, SMG6, HLA-A, DDX17, PARP14, PLEKHA2, HLA-DQA1, ELMO1, ANKRD13A, LAGE3, COX14, RPL35, DDX3X, BIRC6, SEC11A, SMARCA2, ARL4C, SNRPD1, ARFGEF1, PPP3CA, RALGAPA1, MGST3, RAD23B, MRPL40, POLR2L, MIS18BP1, MICAL3, NUP88, ZNF331, PSMD8, JCHAIN, EPB41, SNRNP200, SRA1, PDCD4, UQCR11, EAF2, ARHGEF7, LAMTOR4, SELENOW, SNX17, REEP5, SMARCC1, MIDN, MRPS21, ARL6IP5, IL2RG, CYTH1, PLEKHF2, ARAP2, STIM2, GPCPD1, UQCRB, SFPQ, ERH, GNG5, AFTPH, GSTO1, TMPO, UBTF, INPP5D, HERC5, MORC3, CEP170, AKT3, MT-CO3, ITGB1BP1, LAP3, SUPT5H, PHKB, WDFY4, HP1BP3, PRPF8, RPL37A, VPS4B, FKBP2, ADK, ATP5MG, SEC31A, CAPRIN1, KDM7A, SRRM2, TNKS2, SAFB2, CARD16, VPS13C, MYL6, BDP1, GOLGA8A, PRR13, KDM5A, BST2, HLA-F, ARHGAP30, RPS10, ITFG2, CASP1, NCK2, ATP2B1, NDUFA13, UQCRQ, RPL36AL, RHOG, EIF3L, PTBP3, SIN3B, THOC7, IFITM1, TCF3, VHL, ZBED5, CD53, GSPT1, FUS, HLA-DMB, PPP1R12A, POLR2K, ATP5F1E, TTN, ARRDC3, PRKCB, ZNF638, H4C3, MCL1, NAA38, SAFB, TUBA1A, TMT1A, SPCS1, MRPS18C, PARP9, MRPL52, MAGOH, RABAC1, HIF1A, MX2, HPS3, SIK3, UBQLN1, CYRIA, TRPM7, TIMM17B, KPNB1, PSMB6, CDK13, COX7A2, HTT, EZH1, ATP6V0E1, PXK, ZC3HAV1, TALDO1, AMD1, IKZF3, PGAM1, APBB1IP, HLA-DRB1, TMEM219, GATAD1, CDKN1B, DIAPH2, BTAF1, TPI1, BCL7C, STX7, GNB1, DUSP2, CSNK1G2, TBC1D1, ITGAE, UHRF2, HNRNPU, PLSCR1, GSTK1, FXYD5, DNM1L, RPS20, METTL8, MYO9B, NPEPPS, UTY, COPS9, PPIB, TLK1, TMEM14B, CCNL2, RPL30, CHD3, RABEP1, USP28, MBD4, TXN, ELOB, RPS13, BLOC1S1, MAP3K2, ATRAID, PLEKHG1, DOCK2, RPL7, PABPC1, COX5A, NCBP2AS2, ZMYM2, EDF1, UBR5, DENND4A, IKZF1, PARP1, RBM6, TMEM131, TRA2B, MBNL1, NCOR1, ANKLE2, COX6C, DDX24, ALOX5, ARLN, CNBP, SNRPN, PPP1R10, COTL1, C19orf53, ORAI2, SUB1, RAN, SP140, CD74, MICOS13, UBR2, ATOSA, TMSB10, APPL1, CD44, MT-ND5, TMSB4X, ITM2B, PSMA2, PPP4R3B, MAP3K4, PSME1, NDUFB1, BIN2, SLC4A7, RBM39, BRWD1, PCMTD1, RTRAF, EHMT1, WSB1, ARHGDIB, PRRC2B, WAC, ATP5IF1, SSR4, CEMIP2, VPS13B, REX1BD, NDUFB11, PCIF1, NAA20, WTAP, ATRX, HECTD4, ANKAR, TBC1D5, KLF6, SNRPB, SPEN, NDUFAB1, CIAO2B, RPL28, UBE2D2, COP1, SRI, TMEM59, ARHGAP24, PCBP1, ARL6IP4, MYH9, KLF3, RNGTT, TOB1, HIGD2A, BOD1L1, MYL12B, WNK1, TMEM131L, LONP2, MT-CO1, LAMTOR5, CAPZA1, JUN, SNRPG, EIF4A2, BTG2, TYMP, JMJD1C, CHD7, GLS, ANKRD44, RPL36A, MRPL41, CCDC82, HVCN1, ADAM19, UBL5, DOCK10, PIK3R1, SENP7, R3HDM4, NUMA1, NAP1L1, GDI2, INO80, BRD2, PHF3, ADNP, JOSD1, DGKA, WASHC4, PSMB10, HMGCS1, PET100, NUP153, MTPN, TOP2B, ATP5F1C, VPS13A, PUM2, IFI6, CAMK2D, NME3, RPS29, CTSZ, NDE1, DNAJB1, RPS19BP1, NDUFC2, MPRIP, PPP1CA, CHCHD2, ACBD3, GRB2, HLA-DQA2, NDUFB8, DGUOK, SEC61B, TRMT112, NDUFB4, NDUFA11, ZNF217, GSAP, UBE3A, TENT5C, HSPE1, TBC1D10C, PAK2, FAU, OAS1, BCL7A, PFDN2, DDX5, TAF15, ANAPC11, IFI27L2, TCP11L2, MRPS26, SEC11C, NICOL1, ERC1, BMP2K, MAPK1, SEC61G, HSH2D, FCRLA, TSTD1, HNRNPA2B1, USP34, RPS24, PAX5, ACTR2, COL19A1, SIPA1L1, NFX1, MT-CYB, ARPC1B, CSTB, CERT1, CUTA, GAPDH, DDX6, TAOK1, FAM174C, BRD4, PRPF38B, CD48, RPL29, NAPA, RER1

Column: mmc8.xlsx-Table_7_3_B_cell_module_genes-Table_7_3_Genes_used_for_module_scores
Genes (31): HLA-DQB1, STAT1, NMI, KIF5B, IFITM1, SOCS1, TRIM22, IRF7, HLA-F, EPRS1, BST2, GAPDH, SP100, HLA-DPA1, CD40, OAS1, IFITM2, NR1H2, IRF9, HLA-DRA, HLA-DRB5, CASP1, HSP90AB1, HLA-DRB1, PARP9, VIM, NUB1, B2M, HLA-DPB1, CALCOCO2, HLA-DQA1

Column: mmc8.xlsx-Table_7_3_B_cell_module_genes-Unnamed_2
Genes (28): IFIT3, PSMB8, STAT2, IFITM1, IFI35, CAPN2, MX2, STAT1, ISG15, ADAR, HLA-F, IFIT1, IFITM2, BST2, PLSCR1, SP100, MX1, AIM2, IRF7, ISG20, EIF2AK2, PTPN11, NDUFA13, HSP90AB1, OAS1, SETD2, XAF1, IFI6

Column: mmc8.xlsx-Table_7_3_B_cell_module_genes-Unnamed_3
Genes (28): NDUFA13, RBCK1, HERPUD1, CDKN2D, SOD1, ATP5IF1, SLC25A5, ENO1, HSPB1, PYCARD, PPP1CA, BIRC6, PRELID1, BCL2, PTPRC, GSTP1, YWHAZ, MIF, SP100, DNAJA1, HMGB2, PDCD5, IFI6, DDX3X, CYLD, MCL1, HIF1A, FBXW7
